Paper: PMC7280345
Gene lists read by software from the paper's tables and supplementary files (Rummagene). Names were converted to human gene symbols, whatever the organism studied; row order is not kept.

Column: 11282_2018_Article_354.nxml--Texture
Caption: of the color run, it is acceptable to reduce the maximum length down to **1**  Summary of texture feature maps computed using various techniquesF1F2F3F4F5F6F7F8F9F10F11F12F13F14
Genes (10): ATP5PF, F10, F11, F12, F2, F3, F5, F7, F8, F9
